Gene lists read by software from the paper's tables and supplementary files (Rummagene). Names were converted to human gene symbols, whatever the organism studied; row order is not kept.

Genes (7): INSR, SLC2A1, IRS2, ELANE, SERPINA1, SLC2A3, NOC2L
Column: dmso-15-1865.nxml--Variables
Caption: **Table 2**  Correlations Between the Expression of Insulin Signaling Pathway, NE and A1AT GenesrTotalINSRIRS-1IRS-2NEA1ATGLUT-1GLUT3NIRIROB-IR

Paper: PMC9215908
